Paper: PMC12755065
Gene lists read by software from the paper's tables and supplementary files (Rummagene). Names were converted to human gene symbols, whatever the organism studied; row order is not kept.

Column: dmm-18-052523-TableS1.xlsx-LRCC56-IPMS-replicates-Accession; dmm-18-052523-TableS1.xlsx-LRCC56-IPMS-replicates-Description
Genes (1851): ERMP1, TXNL1, CSDE1, UBAP2L, KDM3A, ARL3, BCKDHB, CDV3, THOP1, MPC2, STIP1, GALK2, YOD1, PPIE, SUPT16H, RHOB, RPL22, ZAN, RPL19, SLC25A10, GTF2I, SMARCC2, NDUFV1, MLEC, THOC2, PSMA2, HSPE1, PSMD1, CTSD, C1QBP, GLUD1, POLR2C, SDHB, PYGL, DHRS7, ILF2, SEPTIN6, PPL, PSMA1, ATP6V1B2, HSD17B8, PLD3, FLNB, DBN1, NCAPG, UQCRC2, CALU, DDT, APPL1, DDB1, KHDRBS1, RPL35, RFC4, DAP3, SP1, HUWE1, SUPT5H, GADD45GIP1, MRPS27, SEC24C, ATIC, GSN, LSM7, SF1, SMARCB1, PRKAA1, RPL26, PREP, SEPTIN9, IPO8, VARS1, ATF7IP, RAB5A, TMED7, ELP1, QARS1, ATP2A1, DYNC1LI1, STBD1, MAN2C1, LZTFL1, DBI, ANP32E, POLR3A, CERT1, ECE1, SLC25A11, RACK1, CNOT1, PFDN1, RPS5, U2AF1L4, SH3GLB1, NDUFA6, MT-ND1, NDUFAF7, CDH26, SEPTIN7, PLIN2, MYG1, CASP7, HDAC1, SSRP1, ACTR2, LSM1, STIM1, CLUH, DDX25, STAU2, SNW1, GFPT2, PPCS, CUL5, FSCN2, GLMP, GSTO1, STRN, GPD1L, ANXA2, PRKACB, RPS27A, AIP, CRNKL1, RFC5, SAR1B, EIF3J, ETFDH, AP1G1, GPS1, SNRPD1, ABHD14B, SPAG6, PDIA3, NDUFA5, COPS2, SNRPA1, RASA1, SEPTIN2, RPL32, IDE, CYB5A, MTR, COPS5, COPE, ALDH2, PPP4R2, DCPS, MTPN, CTPS2, DNM1L, FN1, CIAPIN1, MTA2, EIF5B, PNPO, CRKL, EIF4E3, IVD, ILF3, POLDIP3, ACTR1B, SNX9, PRMT5, YARS1, RPAP3, ADH7, PAK2, GMDS, ARPC4, DHRS12, OGA, ASMTL, GMFB, NUDT5, IREB2, RPL36AL, UCHL3, APOOL, NUP107, VAT1, TPP2, FTHL17, HAGH, GOT2, USP14, COQ6, DRG1, RPA1, SDHA, CSK, PTPN11, EXOSC10, RPL34, KIF11, RPS28, SFPQ, DDAH2, KLHDC4, NAA10, IPO7, DHX9, SAMM50, RPS19, CHAF1B, UQCRB, RAB21, NCDN, GAMT, PAF1, LSM3, OGT, ABCB6, ARHGDIG, ECPAS, RPS6KA1, AARSD1, SRP68, SHMT1, VDAC3, GCN1, SLC25A1, HIBADH, ARIH2, PDIA6, HCCS, AHCYL2, PARS2, PPP2R2D, DHDH, SCAMP3, TPD52L2, POGLUT3, NDUFV3, PLK1, AASS, SARDH, MGST3, CSNK2A3, FNTB, PDLIM1, IDH1, ORC2, NIPSNAP1, ARSL, CNN3, VPS4B, RTRAF, NPL, CD63, ISOC1, ALDOC, AARS1, VTN, BKGD, GSTK1, MTFR1L, RPS4X, ARCN1, PSMD2, UBA6, PURB, ECI2, PSMC6, ADD1, PEBP1, SNX12, GCSH, PPP3CA, DDX39A, GEMIN5, CMPK1, APOO, RAP1B, SCFD2, NANS, MT-CO2, CHORDC1, PSMD14, FMO2, ALPL, PSMC3, ENO1, RPL10L, RPL23A, MTHFD1L, PGRMC1, ITLN1, NAGA, DECR2, NACA, MTREX, GPN2, RBM47, GNA11, MCM2, UBE2L3, MRPL22, MTOR, DUT, HDGF, SRPK3, CLIP1, MTCH2, AIMP1, MRPL14, DDX1, SRPRA, DPP3, SIRT5, CERCAM, POLD1, ADK, MYH6, OPA1, LMF2, PRMT3, TXN, NME3, CAST, ATP6V1C1, WARS1, NFU1, MRPL47, LSM4, MAP4, ECH1, NPM3, YES1, ECHDC2, CLDN3, EIF3L, LRRC59, GSR, PABPN1, LRBA, MRPL20, COPG1, NDUFS3, HBS1L, PPIF, UMPS, RPL21, CNPY2, PSMD9, ALDH18A1, BCAT1, NDUFA13, ACAA1, EIF1AX, HBA1, ITGB1, SFXN2, DPP4, RBMY1C, NUBP2, ATG3, FOCAD, TOM1L2, WLS, RAB5B, GRK6, MCUB, PLAA, MBD3, FUCA1, XRN2, PHGDH, NDUFS5, NOP56, RPS3A, CTNNBL1, MDH2, CKM, SF3B1, CAP1, SCO1, PPP2R1A, PAAF1, TIMM50, CYB5R1, KIF15, KPNA3, PURA, LNPEP, PDCD6IP, DNAJA2, TRIM39, DECR1, ANKFY1, PSMA5, DNAJC9, CDC37, STAT3, COX7A2L, NCSTN, RPL23, EWSR1, CNPY3, LASP1, MYOF, GNL1, LGALS3, MARS1, IARS1, HADHA, SNAP91, FLOT1, SKIC3, BDH2, TOMM70, P4HA1, GLRX3, RPL13A, PTGES2, MRPL44, ACAA2, PGM3, MTAP, GINS3, NAXD, UBE2NL, CISD1, AKR1A1, MYL9, ERP44, LAP3, ACAD8, EML4, PGAM4, ZPR1, TUBA4A, PABPC1L, NDUFS8, ELP3, ACTL6A, SEPTIN10, HSPA4, EIF3E, VPS35, GLA, AK6, LRRC40, YWHAB, RAC1, DNAJC7, VARS2, NUCKS1, FAHD2A, ERLIN2, IRF2BP2, COX5A, SEC13, NUDT9, TAF15, TMX2, CCT7, VIL1, NUP43, ABCF3, SRP54, SNX4, NDUFS1, KIF2C, IARS2, NPM2, LRRC47, HID1, RAP1GDS1, RPS6, MAP4K4, ALDH3A2, MRPL39, COX6C, ALG8, COQ8A, TPD52, COX6B1, COX15, RPS15, UBE2O, CAD, EIF3A, TXNDC9, PPM1G, AKR1C3, SCCPDH, GDI2, DERA, ATP6V1D, PSMC4, RPL13, ATG7, NCAPD2, CSRP1, DCTN1, ELAPOR2, PPP1CC, ARF1, BUB3, SRPRB, TPI1, TMOD3, PABPC1, HNRNPH1, PSMC2, SMAD2, PRDX1, MICOS13, MRPL10, U2AF2, FAM114A1, EXOSC6, TSG101, DHODH, POLR1C, NPEPPS, PRIM1, PPP1CB, H2AC21, GCA, EIF6, P4HA2, EPB41L2, SUCLA2, MRPL28, SSR1, PSMA6, UFD1, ECD, OSGEP, ACP1, SUPT6H, EIF3D, SLC25A5, ACTR3C, CPNE3, RSU1, PHB1, MRPL40, SNRPD3, TXNDC12, LYPLA2, SF3B2, YWHAQ, MCCC2, AMDHD1, NIPSNAP3A, AK2, POLR3E, ALYREF, PIP4K2C, AVEN, LAMTOR1, GRIPAP1, NDUFAF4, KARS1, IPO9, DLAT, SEC61B, PPP4R1, NDUFA2, UBA5, UBE2D1, MRPS6, RAB8B, SCAMP2, SKP1, CTTN, NAP1L1, ELOC, GLMN, OPLAH, RIF1, GCLM, ADSL, DDX5, AARS2, RAN, ALDH9A1, MTX1, GALK1, IPO11, GSTM3, MARCKS, RTN4IP1, RPL11, HNRNPAB, FUBP1, HDAC6, STOML2, PTGES3, PDP1, PDHX, SCRN2, PMPCB, KHSRP, SRM, RPL14, D2HGDH, CCDC124, CTBS, GPD1, GLB1, POLR2E, CTSV, UGGT2, CTU2, RBM39, DDX6, EIF3G, CCT5, CARS1, PRPSAP1, OAT, PDPR, EIF2B5, TXNDC17, SPTBN2, PARP1, SGTA, FBXO22, HSD17B10, TARDBP, SEC23A, CAPN2, RPS6KA3, PPP2R5A, MCM3, NUDCD1, TSC2, NHERF1, GATAD2A, MRPL16, PPP4R3A, TUBG2, SERPINA3, METAP2, PFN1, POLA2, CAPZA2, ECI1, TTC27, CSE1L, CAPZB, ZFR, RAB5C, CBR1, TMX3, RPL4, SULT6B1, RPS7, NOP58, WDR4, AFDN, TUT7, ARPC3, MRPL41, SRI, IGF2BP1, STXBP2, HSPH1, LRPAP1, GPT2, MRPS21, ABCE1, ETF1, OCIAD2, MOV10, CTNNB1, ACSL3, TRIP13, SYNJ2BP, UBA2, CDC5L, RNASEH2A, GPX4, LARS1, RPL17, UQCRHL, STRAP, YBX2, VBP1, MYH11, TPR, CUL3, UBA3, ANXA1, ATP6AP2, GART, UPB1, JUP, SMC4, TOM1, FH, RAB6C, NPEPL1, AP2A2, PKLR, VAPB, RFC2, HOGA1, THNSL2, GCAT, MRPS22, RPL18, CPNE1, RPL18A, CLTB, PGRMC2, PDIA4, AP2B1, PRDX6, FLT3, SKIC8, PCMT1, HAT1, SUCLG1, MRPS35, GTF3A, PSAP, PITRM1, RAB10, SHMT2, GANAB, STMN1, ASPSCR1, ARPC5L, ACAT1, GAPDH, TMEM126A, NONO, ME2, TUBB8B, MTDH, XPO7, SET, RPL31, MRPL17, MROH1, BAG6, CAPN8, PPIL3, APPL2, USP7, AGPS, NDUFB8, TRMT61A, TIMELESS, SPG7, ATP5F1B, EIF4H, SMARCA4, SRRT, EIF2B3, PPOX, UPK1A, MRPS11, MACROD2, MYO1C, GLO1, MRPS23, PSAT1, RPS13, ECHDC3, NDUFB5, G3BP2, NCLN, ACOT9, GRSF1, VCL, RBBP7, PCCA, UQCC1, P4HB, AKT1S1, RAB7A, NT5DC1, MRPL27, NDUFB1, PPIB, POLD2, RAD23B, FLOT2, ACSL4, TSN, PRPF8, NEDD8, PGM1, TCOF1, ATP2B1, NIT2, SDR39U1, NIPSNAP2, AMT, USP10, SLC25A13, FKBP4, SF3B3, PEPD, ACADL, CANX, UCHL5, CTSC, CRK, YWHAZ, HNRNPA3, DNAJC2, TSC1, DDX20, CCT3, RCN2, GPN1, RDX, SNU13, FECH, DPP9, GNAS, ATXN2, COPB1, SERPINH1, CALR, PDK2, L2HGDH, CAPRIN1, VWA8, BCKDK, FKBP2, MRPS25, COPS6, RPL27, EIF3K, HNRNPU, LDHB, PSMD8, SFXN5, TUBA8, MYO5B, RUVBL1, NUP188, AFG3L2, UCHL1, IPO5, PPID, HNRNPUL2, AP2M1, IMPDH2, RRM2B, PRDX3, CAB39L, RPL5, ODAD3, NDUFB7, FAAH, PELP1, PUF60, IST1, PRODH, OGDH, PDAP1, TMED10, MYL6, DNM2, ANXA5, CSTF2T, VCP, SMN1, DLD, RAB2A, NDUFS2, NAMPT, PBDC1, XRCC5, CLYBL, HNRNPL, ETHE1, PRKAR2A, DNAJA1, EIF4A3, EPRS1, LETM1, MYH9, ATP5F1D, DIS3, SARS1, PCBD2, SART3, GBP6, HEXB, RRAGD, RAB27A, IBA57, SIVA1, NNT, NUP93, GLG1, CDK1, ATL2, G3BP1, RPL8, NUCLEOLIN, PRSS16, BAZ1A, MRPL12, ATL3, ANXA3, LSM2, OSBP, PFKP, SRSF5, NFS1, PSMD5, ACTG1, WDR1, KPNB1, PSMB2, MRPS31, EIF3F, MRPS14, MRPS17, TMPO, SF3A3, PPA1, NAXE, CRYZ, ADH5, COPS3, PSMC1, NUP62, ATP5MG, GMPS, C5, RPSA, FIS1, GNAI2, G6PD, RPL7A, LARS2, TARS1, CNOT2, MAP1S, SNRPE, RAP2B, DENR, MRPL4, RPL27A, DDI2, EIF5, TOMM22, SUB1, MAPK11, DYNC1I2, PGD, MRPL19, ATP1A1, RPL7, OXCT1, MRPL42, POLD3, TNPO1, DDOST, PPP4C, RPL15, SMAD5, FABP4, RPL30, MAP2K1, MRPL51, PSMC5, APMAP, ACO2, HNRNPK, NECTIN2, PGLS, TYW2, CRYZL1, RTCB, API5, LIN28A, MRI1, SRSF2, MRPS18A, UQCR10, PITPNB, NAPA, TARBP1, MRPL11, TM9SF2, PRKAR1A, PSMD6, NDUFS6, VPS13C, PRXL2B, ACOD1, PSMD12, EMC1, MTX2, CCT8, ATP5F1C, SCFD1, RBM8A, EEF1G, CDC73, DSG4, METAP1, CDK3, UPK3B, BCO2, XRN1, COPB2, VASP, SDCBP, CDK5, YTHDF1, SNX5, KNTC1, RHOC, EIF3M, IDH2, SNRPD2, MTARC1, PLBD2, ISOC2, RPA2, COG4, CCT6B, LAMTOR2, RPS2, SIRT2, PRPF31, PPA2, LMAN2L, GPNMB, PRPF19, PRTFDC1, PPP4R3C, ACAD9, PTGR1, ODAD2, CDC42, GCDH, NDUFA8, GALE, COQ3, RAB3A, WDR77, FRRS1, UQCRQ, DCTN3, PUM1, CIRBP, CAMK2D, GYG1, TYRP1, CKAP4, SND1, RPS23, HYOU1, UGP2, NUP98, ARIH1, PTER, NDUFB3, DNAH9, NUP205, EIF4A1, SPTAN1, HIP1R, ADSS1, NDUFS7, CHMP1A, HSD17B12, NADK2, CS, MIPEP, NDUFB11, AAAS, MRPL23, CPVL, CALD1, MAPRE1, HSPBP1, ARPC2, SLC25A23, GGA1, SNRPA, UFSP2, ATP6V1E1, HARS1, RNMT, THUMPD3, MAN2B1, UROC1, GARS1, RCC2, CORO1B, HNRNPC, NCBP1, DNAJA4, TES, DHRS11, H2BC12, PSMB1, MRPS30, TKTL2, PSMB4, AP2S1, IDH3G, ALDH7A1, LAMP2, ARL6IP5, ACADM, ATXN10, BCKDHA, PPM1B, ARHGAP35, CPSF2, DDAH1, MRPL46, AMACR, RBM12, ELAC2, TIA1, GLDC, SMARCA1, GORASP2, GEMIN2, PSMB10, POR, EML2, GLRX, LONP1, HIBCH, PDHB, LLGL1, ATP6V1H, TCP1, PCNA, ETFA, DOHH, KRT5, NQO1, DMAC2L, KIF4A, TBCA, DPCD, MMS19, ETFB, RTN4, MRPL49, OTUB1, GRN, EFTUD2, DNMT1, RPS16, RAB14, RPL9, CCT4, SEC31B, TYW1B, GSPT2, PARK7, RARS1, PCYOX1, CASP6, CPOX, RPAP1, HSDL2, IMPA2, BTF3, RAB11B, PSMD3, GOT1, ESRP2, DHRS4, PSMA4, RBX1, TLE1, ELAVL1, CLTCL1, ZCCHC8, RANGAP1, TBL1XR1, GBE1, TRIM28, MYO5A, RALB, CISD2, RPS21, CUL1, NMT2, MANF, CUL2, ATP5MF, UFL1, PRPS2, RPS11, TSLIG3A, SNRNP200, MRPS7, XAB2, POLDIP2, UPK1B, AKR1B15, SKIC2, PYGB, RPS26, TRMT6, CDH1, EPCAM, ODAD1, KIF1B, SSR4, POLR2A, VDAC1, ACADVL, AP3B1, FLNC, UBA1, GNPAT, LSM6, LDHA, MRPL38, ARPC1A, OTOG, HADH, ACAT2, TXNRD3, MRPS5, TTC39B, LNPK, COX14, NDUFS4, NDRG2, AGK, UROD, RPL36, HINT1, HSD17B4, PC, FBP2, FKBP8, STAM2, BDH1, MMUT, SEPHS2, ZYX, VPS13A, ADRM1, EFL1, COPZ1, VTA1, UBL4A, F11R, NARS1, CLTC, STARD10, MFN2, H6PD, PGK1, PAN2, SPTLC2, ELAVL3, APEX1, DNA2, PPM1A, CPT2, GFUS, TRMT2A, GBA1, AP3M2, MIF, NDUFB6, PSMD7, USP5, DARS2, MCU, KRTCAP2, NAP1L4, CAPN9, ATAD3B, ACSL1, PTBP1, SNRPB, TMED9, GOLGA6A, TMEM214, TIMM44, ABHD10, STT3B, UHRF1, CARS2, NPM1, KRT13, OCLN, CFL1, GNB4, RPS20, AOX1, EIF2A, RFC1, MCMBP, RPS3, IDH3B, NDUFA10, RHEB, CYCS, CHCHD3, DDX43, GTPBP10, SFXN1, HDLBP, FEN1, FXR1, SRSF7, NSUN2, DUS3L, HMGB1, ESD, MDK, EIF2S3B, MRPL45, TALDO1, FKBP1A, FARSA, DNAAF5, GAK, RPS12, CAPNS1, NOMO1, FASTKD2, NME8, ASL, DLST, MSH6, PIGT, PSMD13, REEP5, RTN3, TTLL12, NSDHL, OSTF1, EIF2S1, ACOX2, PPP5C, STMND1, TBC1D24, FHOD1, RPS10, NUP153, GLUL, COX4I2, CTSA, PPP2R5E, ZNF185, PDIA5, FUS, RAB32, KPNA6, MRPL21, MON2, NAA15, TBCB, HSPA14, SYNCRIP, PSMD4, CSNK2B, GRHPR, ECHS1, MDH1, CLINT1, POLE, AIFM1, LPP, NUP155, CLPP, DNPEP, PSMD11, CLPTM1, HDAC10, STAU1, HNRNPDL, VAMP3, EXOSC9, TRMT112, DDX3Y, GNA14, STT3A, HADHB, AQR, TIPRL, DNAAF2, EIF3H, EIF2S2, TRIP12, MCM5, DBT, NUP133, FKBP3, AHCY, RPS9, MRPL9, NME2, RPS27, FLNA, DAPL1, HNRNPD, PCM1, FARSB, SDHC, PSMA7, MYEF2, CYRIA, RAD50, POLR2B, GUSB, PPAT, FBL, EMC6, MRPL37, OPA3, MAT2A, EIF4B, NDUFB4, VPS28, EIF2B4, SSUH2, PSME3, TUFM, ACTN4, MRPL32, HIGD2B, BTF3L4, GYS2, AUH, GLRX5, TBCD, EIF3I, ADD3, RPS17, NDUFA7, PRRC2C, ENPP6, MVB12A, HNRNPM, MRPS10, WDHD1, VWA5A, ARMC6, IDI1, HACL1, HGS, SNX1, NSF, PSMA3, GLOD4, PRXL2A, PARN, PTGR3, PAFAH1B1, KTN1, HSPA5, DYNLRB2, DTYMK, TARS3, SACM1L, NUDT16, PSME2, OLA1, MPP1, NECAP1, RABGGTA, ADPGK, PCK2, LTA4H, PSMD10, EXD2, TXNRD2, COPS7A, PHB2, SH3GL1, RAB1A, AP1M1, UAP1, SRSF3, UGDH, FUBP3, ACLY, HABP4, BCAP31, TRAP1, CHMP5, EIF2B2, UPF1, MCTS1, LRRC1, CSNK2A2, PWP1, TPM3, RAE1, LIMA1, ATP13A1, CAT, NDRG3, PTCD3, PRKRA, EEF2, UBQLN4, PMPCA, TJP2, TCERG1, HDHD2, CAPN1, STK39, PON2, SLC25A3, PADI2, DARS1, ALDH6A1, MCM4, BPNT1, PSMB3, ACAD10, RPL10A, ARPC5, BHMT, DIS3L2, TSFM, LARP1, ATP6V1G1, RPS15A, PLPBP, PFDN5, CYC1, DHTKD1, AKR7A2, NDUFB9, SOD2, ANXA11, DCTN4, NASP, PCBP2, KRT18, IMMT, RPN2, MRPS2, RPL24, RTCA, PPIAL4A, PFAS, TSSC4, CFAP20, IPO4, SEC24A, NMT1, TFAM, MRPS18B, AIMP2, POLA1, ZNF830, ARL8B, EXOC4, UBAP2, BZW1, ZNRD2, MT-ND5, PRDX4, TRIM29, ERO1B, ERCC6L, UBR5, PSMB6, PFKM, IWS1, NDUFA11, HNRNPA0, PYCR3, QDPR, PLIN3, RCC1, RPS24, UAP1L1, MRPL13, EEF1A1, MRPL3, RCN1, KPNA4, TCIRG1, LYRM4, NT5DC2, PIWIL1, RIMKLA, MAPK3, ACTN1, RPS14, FTCD, SMC2, EIF4G2, CALM3, FDXR, CCT2, HAL, ASF1A, TFG, ACADSB, TLN1, TYMS, TNPO3, HMSD, COPS8, RAB18, YBX1, STK24, SARS2, ATP6V0D2, RPIA, C3, MYBBP1A, SPTBN1, MRPL2, ACADS, ALDH16A1, PATL1, POGLUT1, GPX1, EIF3CL, SLC25A20, DNAJB11, UBE3A, FLII, RPS25, LMAN1, CHCHD6, SPR, UQCRC1, TXNDC5, NSFL1C, RPL38, PPP1R7, PPT1, DBNL, MAPK13, EEA1, RPN1, HCFC1, EDC4, CLIC6, COXFA4, LYPLA1, PISD, GNPDA1, SAE1, ABAT, ZW10, ANXA7, UBE2V2, MSH2, FKBP10, DYNC1H1, DPYSL2, ABRACL, DPM1, DCTN2, HMBS, ATP5PD, DDX4, DHFR, XPNPEP1, IGSF3, SURF4, CAND1, PSMB5, NEMF, KRT16, KIF5B, TAGLN3, CARM1, IQGAP1, SNAP23, HSPA9, PDS5A, PRKCSH, SRP72, SPTLC1, HSPD1, MOGS, CBS, ANXA4, HSPA1A, CBL, XRCC6, DRG2, PPP2CB, PCCB, WDR18, MCCC1, NDUFB10, RNPEP, GTPBP6, ANP32B, WFS1, DEK, EEF1B2, NUBP1, EIF5A2, TOP2B, DLGAP5, ATP6V1A, EIF3B, PMM2, UPK2, LRPPRC, UPK3A, CUL9, ATP6V0A1, RPL6, CKAP5, AP1S2, GBF1, VPS26A, MRPL24, SERBP1, SYMPK, SOD1, GPI, UNC45A, RPLP2, RPS29, COPA, AK7, ATP5PB, GNA13, ACOT13, MRPS9, NUTF2, GET3, COPS4, CWF19L1, KPNA7, OSTC, HECTD1, KIFBP, ARF5, RRM1, PDF, DNASE1L3, SORD, UGGT1, NOLC1, MVP, MRPS34, RANBP2, TCEA1, SSB, MCM6, NUP50, AHSA1, RANBP1, CLPX, SF3B6, ADAR, GNAI3, PLRG1, MRPL1, GAA, EVPL, MRPL15, PRMT8, RPS8, EIF2D, EIF4E, ALOXE3, HNRNPR, ATP5PO, ARAF, UBXN4, NBAS, MPST, NPLOC4, LMNB1, USO1, RPS18, NUDC, SEC22B, IDH3A, CREB3L4, HMGB3, SSR3, PACSIN2, ABCF1, LRRC56, NAPG, NDUFA9, APCS, ARVCF, ATP5F1A, VDAC2, RFC3, CTNNA1, SCRIB, FNTA, PLCB4, APAF1, VAC14, NME4, TSNAX, CNDP2, ATP2A3, SARNP, MECR, GMPPB, YWHAE, RUVBL2, ABCF2, TOLLIP, RPL3, KDSR, RIDA, RPE, MRPS26, PRIM2, NDUFV2, LIG1, RPL35A, CHD3, XPO1, MRPL43, GNB3, CYFIP1, PAICS, RPL12, PDCD5, PLS3, CASP3, MCM7, SSH3, DSP, RPLP1, SF3A1, COQ9, AMDHD2, RBP2, PPP6C, RPL28, CLNS1A, MRRF, DHX15, DYNLL1, ZNF326, PUS7, AGL, MYDGF
